Paper: PMC5668951
Gene lists read by software from the paper's tables and supplementary files (Rummagene). Names were converted to human gene symbols, whatever the organism studied; row order is not kept.

Column: supp_gr.222083.117_Supplemental_Tables_081117.xlsx-S1-Supplemental_Table_1_Proteins_analyzed_in_both_donors_and_HepG2_cells; supp_gr.222083.117_Supplemental_Tables_081117.xlsx-S1-Unnamed_1
Caption: Supplemental Material
Genes (20): ATF3 CEBPD CTCF EGR1 FOXA1 FOXA2 GABPA HNF4A HNF4G JUND MAX NR2F2 POLR2A RAD21 REST RXRA SP1 TAF1 YY1 ZBTB33

Column: supp_gr.222083.117_Supplemental_Tables_081117.xlsx-S3-Supplemental_Table_3_DAP_replicate_correlations_Spearman_rho_of_peak_fold_enrichment_over_background; supp_gr.222083.117_Supplemental_Tables_081117.xlsx-S4-Unnamed_14; supp_gr.222083.117_Supplemental_Tables_081117.xlsx-S10-Supplemental_Table_10_Delta_Binding_Score-GERP_Correlations; supp_gr.222083.117_Supplemental_Tables_081117.xlsx-S11-Supplemental_Table_11_Spearman_correlation_between_predicted_SNP_impact_delta_binding_score_and_degree_of_allele_bias_in_ChIP_data
Caption: Supplemental Material
Genes (20): ATF3 CEBPD CTCF DAP EGR1 FOXA1 FOXA2 GABPA HNF4A HNF4G JUND MAX NR2F2 RAD21 REST RXRA SP1 TAF1 YY1 ZBTB33

Column: supp_gr.222083.117_Supplemental_Tables_081117.xlsx-S12-Unnamed_4
Caption: Supplemental Material
Genes (15): CEBPD CTCF DAP EGR1 FOXA1 FOXA2 GABPA HNF4A HNF4G MAX NR2F2 RAD21 RXRA SP1 YY1

Column: supp_gr.222083.117_Supplemental_Tables_081117.xlsx-S13-Unnamed_5
Caption: Supplemental Material
Genes (20): ATF3 CEBPD CTCF DAP EGR1 FOXA1 FOXA2 GABPA HNF4A HNF4G JUND MAX NR2F2 POLR2A RAD21 REST RXRA SP1 YY1 ZBTB33
